Paper: PMC4091883
Source: Rummagene, which extracts columns of genes from supplementary tables. Genes are given as human symbols even where the study used another organism, and not in the table's order.

Column: or-32-02-0513.pdf-4-Unnamed_0
Genes (12): NRP1, BTRC, RPL38, PTGS2, AHR, KRT8, MYC, DAB2, VEGFB, UBXN8, CCN5, TIAM1
